Paper: PMC9563588
Gene lists read by software from the paper's tables and supplementary files (Rummagene). Names were converted to human gene symbols, whatever the organism studied; row order is not kept.

Column: cells-11-03161.nxml--Gene
Caption: 2 (ID2), BCL2 interacting protein 3 (BNIP3), and metastatic lymph node 64 (MLN64) [54,55,56,57,58,59,60] (**Table 1**)  HDAC8-mediated transcription repression of target genesIFNB1SOCS1/3SIRT7MAP2K3CCL4ID2BNIP3MLN64
Genes (7): STARD3, CCL4, MAP2K3, ID2, IFNB1, BNIP3, SIRT7
